Gene lists read by software from the paper's tables and supplementary files (Rummagene). Names were converted to human gene symbols, whatever the organism studied; row order is not kept.

Genes (50): AADAT, ABO, ACMSD, ADCY9, BCAS3, CA8, CADM1, CAPZB, DET1, DIO1, DIO2, FNBP4, FOXA2, FOXE1, GATA3, GLIS3, HES1, ID4, IGF2BP2, IGFBP5, INSR, ITPK1, LHX3, MAF, MBIP, MC4R, NEK6, NFIA, NR3C2, NRG1, PDE10A, PDE8B, PRDM11, PSORS1C1, PTEN, SASH1, SLC17A4, SLC25A37, SLC25A52, SLCO1B1, SNX29, SOX9, SPATA13, SULF1, SYN2, TG, TM4SF4, TSHR, USP3, VAV3
Column: 12916_2021_2130_MOESM1_ESM.docx-0-Unnamed_1
Caption: metabolomic marker concentrations and thyroid status; the 500 Functional Genomics Study (500FG) (n = 42**1**)  Additional file 1: Extended Methods. Supplementary Table 1. Associations of individual genetic instruments for TSH and fT4 with CAD. Supplementary Table 2. Population characteristics of included cohorts (n=11,140. Supplementary Table 3. First stage associations between standardized TSH and fT4 within the reference range and 161 metabolomic markers. Supplementary Table 4. Second stage associations between metabolomic markers associated with TSH and fT4 in Mendelian randomization analyses and Bruker platform. Supplementary Table 5. Sensitivity analyses for metabolomic markers associated with TSH and fT4 in a restricted population without thyroid medication, lipid-lowering medication or history of diabetes. Supplementary Table 6. Sensitivity analyses for Mendelian randomization analyses of metabolomic markers and TSH and fT4. Supplementary Table 7. Associations between metabolomic markers associated with TSH and fT4 and biochemical thyroid dysfunction. Supplementary Table 8. Results for sensitivity analyses for MR on thyroid status and CAD. Supplementary Figure 1. Second stage associations between fT4 and 21 metabolomic markers. Supplementary Figure 2. Association of thyroid dysfunction with metabolomic markers identified for TSH and fT4 in first stage

Paper: PMC8565073
